Paper: PMC9855864
Gene lists read by software from the paper's tables and supplementary files (Rummagene). Names were converted to human gene symbols, whatever the organism studied; row order is not kept.

Column: biology-12-00040.nxml--CDS
Caption: tilapiine species, dN, dS, and dN/dS (ω) values were calculated for each protein-coding gene (**Table 2**)  The substitution rate of 13 protein-coding genes among the Nile tilapiine mitogenomes, the number of nonsynonymous substitutions (dS), the number of synonymous substitutions (dN), and the ratio (dN/dS)dSATP6ATP8COX1COX2COX3CYTBND1ND2ND3ND4ND4LND5ND6
Genes (13): MT-ND3 MT-ND6 MT-CYB MT-CO3 MT-ND2 MT-CO1 MT-ATP6 MT-ND5 MT-ND4L MT-CO2 MT-ATP8 MT-ND1 MT-ND4
